Gene lists read by software from the paper's tables and supplementary files (Rummagene). Names were converted to human gene symbols, whatever the organism studied; row order is not kept.

Genes (27): CHRM2, CHRNA2, CHRNA3, CHRNA4, CHRNA5, CHRNA6, CHRNA7, CHRNB2, CHRNB3, DRD2, GABRA4, GABRA6, GABRB1, GABRB2, GABRG1, GLRA3, GRIA4, GRID1, GRID2, GRIK2, GRIN2A, GRIN2B, GRM5, HTR2A, HTR4, LY6H, OPRM1
Column: v319.xml-Table_1-Gene

Paper: PMC10539015
